Paper: PMC6627365
Gene lists read by software from the paper's tables and supplementary files (Rummagene). Names were converted to human gene symbols, whatever the organism studied; row order is not kept.

Column: ijms-20-02885.nxml--MAPK_Family_and_Gene_Name
Caption: infection, and environmental stress [19]. Six members of the ERK subfamily have been identified (**Table 1**)  ERK family membersMAPK3MAPK1MAPK6MAPK4MAPK7MAPK15
Genes (6): MAPK1, MAPK15, MAPK3, MAPK4, MAPK6, MAPK7
